Paper: PMC8240986
Source: Rummagene, which extracts columns of genes from supplementary tables. Genes are given as human symbols even where the study used another organism, and not in the table's order.

Column: IDRD_24_1326539.nxml--Formula_Code; IDRD_24_1326539.nxml--Unnamed_0
Caption: release from the cubosomes was governed by both drug diffusion and polymer relaxation (erosion) (**Table 2**)  Release parameter values for etodolac-loaded cubosomes nanoparticlesFormula codeF1F2F3F4F5F6F7F8F9F10F11F12
Genes (10): ATP5PF, F10, F11, F12, F2, F3, F5, F7, F8, F9
